Source: Rummagene, which extracts columns of genes from supplementary tables. Genes are given as human symbols even where the study used another organism, and not in the table's order.

Genes (429): CCKBR, RNF11, AMOTL1, MPP1, FAM162B, MXRA8, SP6, XAGE3, RBP7, TENM3, ZCCHC24, PPARG, HVCN1, MYL3, HAPLN1, BEND4, ZBTB8A, OASL, CPT1A, GYPC, MMP9, APOBEC3C, TACSTD2, CAMKV, ABCG2, VIL1, IER5, ZSCAN10, ASAH1, GRAMD2A, MTMR14, VEGFA, EID3, IRX2, DUSP18, SAMD8, SELENOP, CNIH3, GALK1, SLC19A2, CFAP95, CD24, DPF3, ARID3A, WNT7B, TBC1D16, ARHGAP33, GPC4, CRIPTO3, PRSS8, ATG2A, PLPP2, MTRES1, SLC2A14, CRYBB1, NREP, NOG, CDH11, LYN, SOX9, GDPD1, ACOT9, STK31, HMGCS1, IL15, VCAN, PSORS1C2, C11orf65, PODXL, ADK, CACHD1, LARP1B, SLC7A11, MGST1, SLC7A4, TNFRSF8, MYO5A, DPP4, CD82, ARSL, TMEM92, HYLS1, ARX, CACNB3, CMBL, LEFTY1, RPS6KA4, PXDN, ASS1, CLDN11, KANK4, SLC38A1, TINAGL1, DENND1C, MFSD2A, VSNL1, USP7, FASN, RPRM, OSR2, AOX1, CTSE, TFPI2, SLC7A2, ADAM15, SP8, SLC41A1, TGM2, MAP4K1, VASH2, JMY, COL21A1, MTAP, UBE2J1, ZIC3, EPB41L3, BCL2L15, PMEPA1, C1orf162, RAB31, NMI, PLAAT5, PIWIL2, SH3GL3, HBA2, DND1, GATA4, ITIH5, CDX1, TMEM35B, ENC1, ADAMTSL4, APOBEC3G, BAIAP2L2, SLC7A8, DBP, SNAPC2, GCHFR, HNF4A, FANCE, MAGEB2, IL6R, FN1, DENND2C, RPS6KA2, TMEM97, LRRC58, TSPAN15, LGALS2, TM4SF5, CRYGD, IFITM3, DLX5, CLIC3, KITLG, HNF1B, CEBPA, MUC4, TMPRSS13, IRGQ, FYB1, HHLA1, DUSP6, CYP51A1, STARD10, ANKRD45, COL4A1, CBR3, PTN, PHGDH, ADAMTS4, AQP3, BMP2, ARGFX, RIN3, KLF7, DUSP4, DPYSL3, DLL3, ZNF534, MRC2, PWWP2B, OLAH, P3H2, FRZB, KCNJ13, ARHGEF33, CA12, FBP1, GPR161, CALD1, SH3BGRL2, TMEM88, GATA2, RB1CC1, HKDC1, PITPNM2, PRUNE2, CITED2, FCGBP, CFD, WDR45, CHRNA10, GGT1, TCL1B, DDC, ZNF268, ODAM, SYT13, RHOBTB1, HSPB8, SMAGP, INA, SOX17, CDK6, SLCO2A1, LRP2, KIF21A, SOAT2, DYSF, TAS1R1, ZFYVE1, DPPA2, RSPO3, LUZP4, CDHR1, GABARAPL1, CBLN1, CREB3L3, P4HA1, UTF1, PIK3AP1, DNAJC22, SLC11A2, CD44, TRIM2, GEM, BTN1A1, CD274, CPSF4L, VMO1, ZNF750, CLDN4, CCL26, CLDN3, GPM6B, SUSD2, DIS3L, SPP1, ZFR2, CYP26A1, PRPH, VGLL1, PITX2, CRYBG2, TRIP6, CBLB, CLVS2, STS, PTPRD, TEX19, IGF1, ZNF385A, CPED1, CADM1, DYNC1LI1, C12orf75, PDZRN3, WNT3, PLEKHA6, SOX15, APOBEC3D, GASK1B, GRHL1, ULK2, ARMH4, TNIP3, TCF7L2, TPST2, FUT3, LBH, PCSK5, FOXA2, COL4A2, PCSK1N, KRT19, FMO5, CD200, CREB3L1, NR2F2, ACAT2, NID2, ZNF462, ETV1, DLX3, GCKR, GPX2, BATF3, CPN1, ZNF528, CDH2, LIX1L, FBXO17, NENF, MEIS2, IFITM1, MSN, GK, MAG, FADS2, ELL3, NUDT6, CXCL12, NTNG1, SP5, ATP1B2, DPRX, DHCR7, RAB3B, ASNS, BCL3, BIK, RAB43, REC8, R3HDML, GRAMD2B, PCLAF, ELOVL7, FLRT3, CRIPTO, TLE5, PLEKHO1, TAFA3, NUAK2, GCM1, MRGPRX1, PSAT1, CHST3, MYL4, KCNN4, DLG5, CD37, ROBO1, PLEKHF1, ATP12A, FABP3, ZNF22, S100A6, RGS5, PIR, NANOGNB, COL18A1, RXRA, DLX4, SLC1A3, CEP164, NODAL, CCPG1, ARHGAP9, KRT7, CCL15, S100P, APOA1, LEFTY2, CD22, HTATIP2, ZNF675, DMRTB1, CALB1, ABHD12B, VENTX, FABP7, STARD4, ATP8B2, TRIML1, GPRC5B, SRGAP1, SLC35E4, RNASE1, RET, EFNB3, GDF3, DHRS3, MAGEA4, DIAPH2, FAM151A, PPP1R3B, WNK3, WNT6, ABHD4, PRDM11, GREB1L, APOBR, TMPRSS2, FA2H, MVD, MUC15, CYP11A1, RBM44, CD70, TEAD3, C1orf21, PEG10, GREM2, FGA, ADAMTS12, CNR2, HAND1, MT1G, NOSTRIN, WASF3, SLC16A10, PKP3, VRTN, TFAP2A, HBA1, ROR2, GPC3, RHOU, BAK1, PHLDA1, TPD52L1, GUCA1A, ANXA4, MFN1, CECR2, PALM, CORO1A, PNMA5
Column: pbio.3002162.s011.xlsx-markers_E3-E7-Unnamed_1
Caption: Transcriptional markers of morula and blastocyst lineages.(XLSX)  Click here for additional data file

Genes (530): TMEM92, YPEL2, SLC25A12, YPEL5, MOB3B, MT2A, IFI30, RUNX1T1, TM7SF2, NGEF, TAFA3, MPP1, ERRFI1, SYNPO, GIP, LDAF1, ATP1B2, PSAT1, ZNF416, PAIP2B, RGS2, CAVIN1, BRDT, PLXDC2, HAPLN1, NMI, ATG3, WNT7B, CRIP1, DPRX, FST, DNMT3B, BAMBI, ASNS, RNASE1, SOAT2, RAB25, HAND1, FBXL20, PMEL, GABBR2, GABARAPL1, TMEM45B, GDF3, VGLL1, CTSF, CYP19A1, FAM234A, TMUB1, CLDN19, CASP6, KCNN4, LIPG, ANKMY2, MYC, LRP4, NRIP3, SLC12A3, CDA, BTN1A1, TMEM123, RGL2, EPB41L2, MUC15, MGST1, HSF2BP, ZBTB7B, GLIPR2, HSPB8, HINT1, NEFL, PKP2, DHRS3, PFKFB3, DEPTOR, CACNB3, PRDM14, IER5, ADK, SERPINB9, SLC7A4, DHCR7, CPEB1, TBC1D23, HSD17B11, GCH1, DCXR, UBASH3B, MTAP, RAB34, TMSB4X, TEX11, SNX8, ALPG, TSC22D1, C1orf21, PIP5K1B, EFNA1, BTG1, OOEP, PLCD1, TPM4, FOXR1, DEPDC7, ECI2, WDR47, S1PR2, HSD17B12, VSIG10, HYLS1, H2AC25, ZSCAN5B, PDCL3, ALPP, PHOSPHO1, MT1X, CORO1A, FXYD4, TCL1A, PHGDH, CD274, ATG9B, CORO2A, COCH, SH2D4A, PARP16, SLC11A2, SLC4A8, SLC19A2, GREM2, GCM1, FAM89A, TCL1B, SDC1, FHIP1B, ABCG2, INAVA, ZP3, SLCO2A1, GDPD3, TRAF3, DDIT3, POU5F1, SESN3, CCDC163, CELA3A, OTX2, CFD, PIWIL3, DUXA, CDH3, AURKC, CDKN1C, NANOGNB, PSME1, SH3BGRL2, HERPUD1, PEG10, CLDN4, HSD17B4, SLC38A2, MANBA, AMOT, ALPL, RGS3, CCPG1, RIN3, POLR3GL, AHCYL1, TMPRSS2, ENTREP3, ZNF350, ATG2A, CCDC9, RAB3D, RCBTB1, CEBPA, TMEM35B, NRBP2, POU5F1B, SREBF1, CXorf65, SPIC, ADGRL2, IL6R, CLIC1, ZP2, PLPP1, IL17B, RHOBTB1, MYOF, GJC1, ME2, ITGB4, UBTD1, LRP2, JAG1, ARHGAP10, ZNF750, IGDCC3, ID3, EDNRB, KHDC3L, SCGB3A2, ZBTB7C, PKP3, SHISA5, TMBIM1, PLPP3, TMPRSS13, CRYBG2, CADM1, MYH10, PSORS1C2, MGST3, RCN1, ALDH2, PANK1, SLC7A11, CD82, MCRIP1, ASAH1, PTPN21, PKIA, RHOBTB2, ELOVL6, ITM2C, LRRC58, MACIR, PRSS8, FABP7, FBLN1, SLC38A1, CD9, SH3GL3, HLA-F, INA, TMEM52, UACA, WNT6, PLEKHF1, MMD, CA12, CBLB, ARHGDIA, PNP, SERPINB6, RASGEF1A, SMARCA2, SHPK, KRABD1, GAS2L3, SLC5A5, SMAD7, CALD1, PLEKHA5, HPRT1, TMEM54, JCAD, MGLL, PRPH, GJA5, LGALS4, PTGR1, ADAMTSL4, ID2, ACTL8, PCLAF, SQLE, UBE2J1, ANP32E, SBSPON, STRA6, HTATIP2, ACOT11, MCCC1, RARRES2, SGCE, CD24, EFS, IFITM3, TFAP2A, ZFYVE1, MFN1, TMEM154, EPCAM, SNUPN, ODAM, FXYD5, RIMKLB, ZNF280B, FUT3, CGA, PTPRK, S100P, GPR176, KRT23, MAEL, COTL1, CYP11A1, CCR7, GPCPD1, ZNF280A, LSS, B3GNT2, B3GNT5, TLCD4, ARHGAP24, EPB41L3, RASD1, SLC16A9, VMO1, HNF4A, S100A6, KIAA1217, MYO7A, SEMA6A, HOMER2, RAB3B, NMT2, DLX3, NRP1, CFLAR, BAK1, OSBPL6, ZNF766, SORT1, SIAH2, PRSS12, LCP1, ARL4D, LGALS3, HOOK1, SP6, RILPL2, HVCN1, QPRT, FABP3, APOA2, SH3BP1, FASN, GCHFR, GNA12, ANKRD55, KHDC1L, SYCP2L, GRINA, TMEM97, ETV4, SLC16A3, MXRA8, FUCA2, ZDHHC14, WLS, GRAMD2B, DLG5, WEE2, PTPRS, ASS1, MRGPRX1, PPARG, PIK3R3, KLF17, FDFT1, SLC34A2, SELENOP, FRMD4B, DPPA5, TNNT1, PEBP1, KLF4, NANOG, RGL1, MFSD2A, HSD3B1, PABIR3, GATA6, GRN, TENM3, IFITM1, OSR2, DPF3, SOAT1, IFT25, TMEM134, ANXA1, STARD4, TP63, ACE, FAM162B, VTCN1, RGMA, ATP6V0A4, BTRC, TBX2, VRTN, PWWP2B, GSTT1, PLLP, STS, TNIK, PTGES, RBBP8NL, FIGNL2, OXT, ZNF385A, SLC7A2, FUCA1, SLC25A13, PRTG, TJP3, ABHD4, PBX3, GLRX, RTKN, SATB1, PLEKHA6, TLE5, CD37, ATOSA, CLIC3, SH3PXD2A, TMEM37, GBGT1, CDX1, GATA2, GAB2, IL32, CLDN3, ANXA2, TUBB8, TNFSF9, APOE, FADS1, IRX2, KIF21A, DUSP6, SREBF2, HSPB1, JUP, VEGFA, ADAM15, MDH2, FYB1, FZD6, PCMTD2, ECHS1, KRT19, SLC7A8, ACSL6, KRT18, GRHL1, ENPEP, ZNF578, DOK4, HSD17B7, NID1, ATP6V1B1, TINAGL1, PNRC1, SRC, TRIML1, SOX2, PMAIP1, PLPP2, CCKBR, PKIB, ACAT2, TEAD3, ARID3A, ARGFX, DLX5, SAPCD2, EIF2AK2, ENO2, RBP7, RAB31, FADS2, BAIAP2L2, S100A13, TIMP4, ULK2, ISYNA1, TGM2, TUBB2B, SLC35E4, ERVV-2, PTN, BIN1, SOX15, CBS, TNFAIP8, MID1IP1, GALNT11, TRIP6, FGFR4, TENT5C, DYSF, TACSTD2, SLC47A1, MT1G, PCP4L1, GPX2, IFI6, ZNF528, LGALS1, SLC25A1, LDLR, BIK, TSPAN15, TRIM61, AOX1, PABPC1L, YAP1, AAMDC, COL21A1, BCAR3, FAM151A, UCHL1, CCNA1, NR2F2, LYPD3, SLC1A3, SIPA1L2, RGS13, ZFP36, BMF, CELA3B, DOCK9, ARRDC2
Column: pbio.3002162.s011.xlsx-markers_E3-E7-Unnamed_6
Caption: Transcriptional markers of morula and blastocyst lineages.(XLSX)  Click here for additional data file

Genes (1340): PLVAP, TCL1A, IFI16, ZFP28, FBXO5, HDGFL1, RAB34, CSF1R, NMU, PNMA2, IL17B, ERBB4, CFAP57, RNF122, PRR15, RFPL2, CACNA1D, SRRM5, TESC, H2AC13, IRAG1, SOX30, DIP2C, FYB1, LOXHD1, APBA1, MCTP1, CNN1, MAGEB10, LGALS1, ZNF844, CDC42EP3, HSPB1, HMCN1, CT47B1, CNST, ACTL8, GADD45B, DLX1, LRP5, GPRASP3, ZNF554, ANXA1, PLEK2, ARHGAP26, C12orf75, TUBA3E, TUBA4B, IFI6, LIPM, CD37, DUSP18, HDC, CPT1C, TXNL4B, ANKRD40CL, PYGB, KIF5C, TMEM74B, CBLB, LACC1, JMY, PLA2G4C, ZNF606, CCPG1, ZSCAN5B, SGMS2, DOCK2, SLC16A5, NSG1, DNMT3L, PIWIL2, RILPL2, AMPH, RSPH9, PRG3, RARB, XAGE5, CORO1A, GAST, BAGE, NRIP3, FMN1, COX4I2, UNC93A, CBFA2T3, AGFG2, ICAM5, TMEM231, SPMIP5, PSTPIP1, CLDN10, DERL3, PTPRN2, H2BC9, ARSI, GJA5, DEGS2, EMP3, ACE2, CD36, M1AP, ZNF473, SKOR1, ART3, DES, KITLG, DNAH11, PID1, PRAMEF11, FMN2, RAB42, KLHL11, TMEM163, PAQR7, SLCO4A1, HBZ, PCDH9, FAM81B, FAM151A, FAIM2, PIANP, SMKR1, ZC2HC1B, SNAPC2, CAMK1D, HHEX, EMX1, CCDC121, FAM241B, ACOT9, GAB1, FES, H2BC5, MUC20, CLCN4, TPRX1, PDE6C, AQP6, CLDN3, SLC3A1, IGFBP3, TRIM54, CEBPB, PCDH15, MBD3L3, PAG1, BMP4, ZNF268, SQOR, MAGEA6, PRSS1, PPP2R5B, TCHH, SLC17A5, PADI6, ESYT3, TMEM134, SYNM, SLC2A14, YIPF4, DBR1, CYP26A1, KHDC3L, JAG1, ZFP37, MFN1, MAGEA3, SYT9, AFMID, CNKSR2, TRMT44, HOMER2, PCDHB5, KCNK9, PSORS1C1, PRKG1, NXT2, LYPD4, ART5, CTNNA3, GPC6, SYCP1, SLC5A11, MLNR, MAGEB1, ZBTB49, MFAP1, SLC12A5, PPP3CA, HSF2BP, IRGQ, CCNB3, MTMR3, RBM46, PRAMEF1, SLC16A6, SPPL3, ZNF157, PLEKHB1, MROH1, REM1, PRSS58, SLCO3A1, CDIP1, PPP1R14C, ZNF669, DPRX, UNC13C, TNNI3, ZNF654, GAS2L3, CBR1, FUT5, PTPN13, ALOXE3, FST, CCNE2, RND3, ZFR2, TFPT, PRAP1, IL1R1, CRISPLD2, MSN, PCDHGA12, CLEC10A, FAM220A, RBP7, ADCY5, SLC29A4, KRT23, TOPORS, IRX3, CELSR1, WDR47, ABHD14B, TRPC7, ZNF530, ZNF841, TAFA5, MSRA, ATP1B2, DBP, LHB, ZNF707, HNRNPCL1, PLXNA4, TC2N, SLC44A4, MMP19, WFDC2, SYTL5, NIBAN2, BAIAP2L2, NELL1, NAGA, LDHAL6A, LEF1, BAALC, CCDC3, ELANE, KCNA7, IGSF10, NKX2-5, TEX30, BOD1, CCR7, ELAVL3, TOX2, TNFAIP2, HSD3B1, COX6B2, PTPRD, GPC5, SLC7A9, RFPL4A, NOS1AP, ERVV-1, KIF27, DAZAP2, PRR5L, ADAP1, ITGA9, ZC3H18, RADIL, STX2, RNF168, PRKCE, UCHL1, SPDYC, TMEM132D, FUT3, GABRR3, TAF13, IL13RA1, PLPP2, MASTL, ZP3, CCDC178, SLC22A2, WEE2, H2BC17, PABPN1L, ZNF618, NRG1, NOCT, JPH3, MYO1H, FXYD5, KDM1B, THSD7A, ETHE1, TMEM150B, GSTO2, CCND2, IRAG2, SYN2, TUBAL3, CPEB2, SLC17A7, WHRN, KPNA7, CNPY4, ZKSCAN4, NR2E1, CNNM2, SNAI1, DUSP19, GCNT3, ROR2, TFIP11, VPS54, ID4, ANKRD37, RHOBTB1, SYNE1, RPL10L, GPR158, PIWIL1, NOS2, SARDH, RFPL1, PNLDC1, CPS1, KLK10, PYY, C10orf120, CHST4, KLF17, PKIA, CCDC15, CRABP1, ABCC6, SYT2, ZSCAN4, FIGLA, DIRAS3, CNBD1, SLA2, C1QTNF1, PLXNB3, KCNN4, FGD1, PPEF1, ZNF101, LMO7, MX1, GRAMD1B, ZCWPW1, EIF1AD, LARP1B, CPNE9, H1-1, LRIG1, ERVFRD-1, JAZF1, LEUTX, MUC15, EXD1, TEX14, H3-5, GDPD1, GRM8, KATNBL1, ZIM3, LGALS4, GSTT1, LGALS8, SPIC, SNX14, BAK1, PRAMEF4, TRIM51, HSF5, MSL2, NOTO, C2orf72, CFAP97, NXPH4, SPINK7, MICAL2, UPB1, DDAH2, TREM1, PDP1, ARL9, GRAMD2A, PLEKHG1, MTRES1, TENM3, CFD, BBIP1, BATF3, PRR9, C20orf96, ACCSL, PIK3AP1, MED31, CTNNA2, GPR32, CDH12, SERTAD1, ATG2A, DNAI7, C21orf91, GOLM1, PLEKHA6, PDE9A, A1BG, DLX5, PXK, HDAC9, LRRC17, TTYH2, EGR2, GNG3, ICAM1, RND1, GPATCH11, CFAP58, BATF2, ESCO2, NPAS3, MIXL1, PSORS1C2, COL22A1, ZNF677, GFRA2, IRX4, DRC11, SLC6A20, DOK5, RPGRIP1, CLMB, RAB5A, ALOX15, OSBPL5, CYRIA, ZNF679, FAT2, TLE6, BCAM, SLC25A48, FAM13A, NFATC1, TRIM43, PLPP4, CDC20B, IPO8, GRM7, BAG4, PRKCG, NLGN1, MACC1, GPR39, RASD1, CCDC62, TP53TG3D, GATA6, EID3, AOAH, EML5, FOSB, DGKE, ABCB4, MYO16, SPOCK3, RLF, VAV3, SOX2, MOK, CSPG5, RAC2, KIF26B, HHLA2, HOPX, FRAT2, MCTP2, CAPN13, RUSC2, TMEM132B, CR2, ZNF214, ASPHD2, MOSPD1, NOD1, DUXA, COL28A1, MYH15, IL13RA2, CYP27C1, H2BC3, SERTAD3, GNA12, FAM174B, RIIAD1, CDON, NTNG1, DSEL, ASTL, CCK, USP13, FBXL22, GRIN2B, CYLD, H3-3B, GNA14, REEP2, DNAJC27, RFPL4B, UBXN11, NLRP5, ZNF394, CUL2, TSPAN12, DAND5, SHE, RLIM, NLRP13, TAF3, GGACT, CD86, OR8G5, ZNF568, GABPA, ZNF534, SVOPL, TMEM232, HRH2, ITGA4, SMCO1, GCM1, TPM2, TRIM49B, TEX19, ELL3, SPATA31H1, RGS17, WNK3, FSTL4, FBXL2, PDLIM2, SPIN3, VSIG10, HNF4A, SIGLEC10, H2BC13, SPATA6L, TMEM200A, PLS1, FBLN7, ME3, IDO1, PTPRH, CCDC110, BTNL3, CNTRL, DPP6, CA6, SAXO2, GPR143, HVCN1, HIPK3, PMAIP1, NLRP8, MBIP, ELAPOR2, EPS8L1, FCHO1, KIAA1191, DNAAF3, DDIT3, TECTA, TRPV2, SDC1, MTMR14, PRR23B, NAV3, ZNF728, SLC2A5, NPTX2, NCF1, OOEP, EIF4E1B, FTCD, H4C12, PLEKHO1, EFCAB10, PRAMEF2, R3HDML, LDHC, PKD1L3, HABP2, BAZ1A, LCA5L, SAMD12, CNOT6L, UBXN8, S1PR2, ASAH2, SNAPC1, SCARF2, KLK11, CDH17, CCSAP, ERN1, SH3BP5, DDX25, SCG2, CACNA2D1, KRT7, VMO1, DLK2, PKNOX2, MANEA, MRGPRX1, DLL3, RUNDC3B, EPHX4, TIFA, GREM2, PTTG2, CCDC82, CALML4, SLC15A3, IGFBPL1, CACNB3, THAP5, CPLX4, SLC27A6, MLXIPL, LMOD3, DNMT1, BCL2L10, DLEU7, STAP2, WASF3, GDF9, PGC, OTUD3, ATG9A, CD22, FRMD3, CACNA1H, H1-7, CCDC27, C6orf52, STEAP1, EGF, PARL, BCL11A, C12orf60, DAB1, EYA1, PPP2R2B, THAP1, CCNO, ZNF778, COL6A1, CLEC2L, KIF1A, ZNF280A, CCDC146, PRDM10, ZNF578, KIAA0319, CNTN4, CCKBR, C3, POLR3GL, GPLD1, MBNL2, FOXN2, H4C8, CRYBG3, TTC23L, RAB3A, ATAD3C, MEX3B, PPM1E, NDRG4, BRDT, ZIM2, UACA, THEMIS2, GNG2, CHRNA10, DCLK2, EDNRB, SLC43A2, USP50, CPNE4, IRAK2, ARID3A, GPATCH2L, BTNL9, MAGEB3, CABP7, MYH11, ARHGEF33, MMAA, SLC6A8, H3C8, DCT, ILDR2, SERPINF1, PEBP4, OSR2, NKIRAS1, KDM3A, MYOM2, ACTC1, GPATCH3, ZCCHC2, CTSS, RB1CC1, PGF, CADPS2, MAGEA4, AGMO, DPPA5, IER3, LHX2, CEP164, THRB, MAP1LC3B, ZNF502, SLC7A6OS, ZNF878, MAP4K2, STK31, H2BC18, HERC6, RBPJL, ZNF182, COL6A5, KATNAL1, COL6A6, ROS1, KLF2, CAPN12, MBD3L2, ERVMER34-1, SMPDL3B, ZP2, SAMD4A, LINGO2, CLEC4C, HHAT, RGS2, ZNF350, C1orf162, TULP3, MYRIP, ZNF132, TCTN2, AURKC, GNAT2, CLC, DCAF4L1, EXOC3L2, SLC35F4, ELOVL7, PPP4R4, CCNA1, ZNF155, ABCB9, WDR45, PATL2, ZNF736, ELOVL4, OPTN, MBD3L5, ZNF596, MYC, TNNT1, BRD3, CFAP96, CEP85L, PRKD2, LCOR, PDGFRL, FAM110D, TSPAN7, LYSMD1, SP6, SYTL3, ADAMTSL1, CALN1, CYP1B1, TAC1, MVP, MNS1, TIPARP, KLHL15, OR2B6, TUBB8, ZNF280B, NR3C2, SIAH1, CDCA7L, NMNAT1, FGF14, ZNF501, ALMS1, LGALS3, NTRK3, DUSP9, ZNF184, RBM44, ZEB1, SAA1, ITGB7, ZAR1, SLC34A2, ISL2, CLIC3, PDE8B, ARHGAP15, ZNF705A, BARX1, CREB5, MAGEB2, DUSP10, H2AC11, DAW1, ALDH1A2, DCAF5, PHEX, CPEB4, PARP12, NFYA, LRAT, C1orf54, OTX2, CGA, CXCL14, RUNX1T1, RFPL3, VRTN, NUDT6, RNF11, GNG11, RABGEF1, ZBTB24, PLEKHF1, WDFY1, SH3BGRL, MAK, ZNF729, EFCAB6, RBM24, PPARG, STK39, H2BC11, CPEB1, ARFGEF3, TRPA1, ERO1B, HENMT1, FMO2, TRAF5, OSBPL10, NLRP4, CLIP4, TIGIT, FNBP1, PTPN22, LMCD1, CLDN11, RBM48, TRIM48, DYNLL2, CLK4, SV2B, MAG, HSPB6, TLE5, PCP4L1, PTTG1, ADGRE1, PCDH11X, WDR20, PDZD7, TERF2IP, IQUB, LRRC38, GPR155, ZNF597, H2AC17, MPC1L, FAM43A, CLEC17A, PLAG1, EEF1AKMT2, PNRC1, HYLS1, BMP15, MAST4, TRARG1, DNM3, LHFPL4, SAXO1, ADCY9, PRRG1, MAD2L1BP, PDE3A, GNE, PALM, ATP6V0D2, SPMAP2, UBTFL1, GEMIN5, TKTL1, ZNF684, PPP1R35, ZHX3, C19orf38, CFAP299, ZNF280C, LRRK1, ARID4A, ZBTB37, CFAP92, SUSD6, DCP1A, SULT2B1, UAP1L1, ZNF771, CPZ, KLF11, RASA3, ST8SIA4, CRTAC1, DHX58, SDE2, ARGFX, AOX1, RASGRP3, IL16, HDAC8, PARP16, SSX5, TYW1B, NLRP9, MAST3, STX6, B3GNT5, IL23R, ITGB4, PHACTR3, FGF9, CAMK2A, IZUMO1R, HBM, TNIK, HAP1, NSMCE4A, CPED1, ZNF616, C2orf15, LRRIQ3, NR2F2, PDE6B, SYTL2, CEMIP2, NLRP11, RARRES2, FKBP6, PCDHB3, ZFPM2, DIS3L, STK32B, H3C1, TCL1B, IRF4, IL40, SLC8A2, SOX11, PRELID2, ENPP2, DHRS3, ROBO3, GEM, PLAGL1, PPM1M, FRS2, ULK2, IER5, SNIP1, MYO5A, SLC38A8, ABI3BP, HAPLN1, ZNF716, ZNF22, KLHL32, BMP6, DEPDC7, ARMC2, MAP1A, HOXA7, USP29, LYPD1, C1GALT1, CUL5, NRF1, DCDC2, LZTFL1, OTULINL, ATP8A1, PCOLCE2, ZNF136, ZBTB16, TEX15, RGS13, SAMD3, TAFA3, FANCE, CYGB, MGAT5B, PPFIA2, SEMA7A, H2AC6, ATP10A, KLK4, CLOCK, GNS, FBLN5, LGALS16, SOAT2, CCDC39, FEZ1, FAM162B, NLRP14, TRIM36, NRAP, APOBR, ZNF675, EBF2, CCDC25, CSAG1, ZMAT5, GPD2, HIPK4, RGS7, SLC1A6, DYNC2H1, RASL11A, ABCG8, EYA2, PPP1R3E, SYCP2, NANOGNB, FOLH1, CLDN19, ENOX1, TDRD9, ADAD1, ZSCAN5A, FBXO33, PRAMEF12, HSPA2, DCLRE1B, SEC14L1, DNAJB1, SLC22A11, PLCL1, KRT19, KSR2, CCDC30, SFTPD, TRIP6, LRRC7, GABARAPL1, PSMB9, ETV5, DMRTB1, ANKS4B, FOXR1, BTN1A1, GIT2, TBX5, SLC6A5, PRAME, DDX4, ZNF705G, EIF4A3, ZNF23, CDH10, NMT2, PPP1R26, GPR4, LYG2, YBX2, ARAP2, FBXO43, FAM90A1, GCHFR, BCAS1, SLC38A1, DLG3, TINAGL1, TDRD1, ZFP3, B3GNT4, ERVV-2, GDAP1, PSD3, EIF4ENIF1, ZNF19, FOXD2, SHQ1, FAM9B, ZNF224, SELENOM, MMP14, SACK1E, USP2, CHST2, TGFBR2, PLAAT5, NEO1, MSX2, YPEL5, RET, PSEN2, AMBP, LUZP4, CARMIL1, ZP4, TENT5C, RS1, IL1RAPL1, MLLT11, TMEM37, DOP1A, POPDC1, ZBTB8A, EBLN1, CLSTN2, AKAP14, HKDC1, TRIM8, CTRB2, CATSPERD, MPP2, ELOVL3, CYP2C18, SLC6A3, SLC9A9, TOX4, FLOT1, SPMIP9, TRIM77, PM20D1, UBE2G1, OVCH1, NEFL, EGR1, SPAG4, USP34, RIBC2, CYP2R1, SLC8A1, ZHX2, CBLN1, FADS1, ADAMTSL3, CCDC148, TRIM61, CSRP1, NCALD, NPM2, H1-8, FBXW7, HEXIM1, CNRIP1, HAL, IL2RA, ENG, CMKLR1, MSRB3, PFKFB3, ZNF221, CCNP, OASL, RIMKLA, SLC4A7, EBF1, B3GNT2, NKX3-1, SYT16, UNC5C, MAGEA12, KHDC1, SLC13A4, CDKN1C, ZIK1, GRIK4, PCSK5, NEFM, ZNF584, XYLT2, CGB8, VAMP1, ELAVL2, UPP1, ELOVL2, C1orf21, CYP19A1, PPP1R3C, AKR1C3, CKM, RHEBL1, TMEM92, C11orf65, SLC36A4, AP1S3, BIK, SSX3, C17orf100, FAM241A, MLF1, GPR3, KIAA1549L, PARVG, OXCT1, FN1, VGLL1, INTS6L, MFSD2A, DNAH10, PNMA5, TRIM43B, PCDHB2, SPDL1, TFAP2B, MAJIN, PIERCE1, SOX15, SLC35E4, RPH3A, CPQ, BTG4, RTBDN, ENTREP1, BPGM, GLCCI1, IRX5, BNIP3L, ZNF506, THBS4, CTCFL, ANKRD35, FRG2B, RSPO2, RYR3, PPP1R13B, TMEM229B, GLYATL1, SLC40A1, ZNF528, SLC41A1, NOX5, FAM9A, NRP1, CDKN2AIP, MYO3B, ZP1, EPHX1, FHDC1, EFHC2, IGFBP6, SGCG, TGM7, GABRQ, FAM228A, GIP, FHOD3, CD82, H2BC21, THBS2, PRPH, ARL4D, HPSE2, RRAD, SLIT3, ZNF830, GDPD2, TMEM252, HNF1A, CRMP1, SDK2, TAS1R1, ZNF555, CSF3R, RELB, TRPM5, EFNB3, SAMD8, CGB5, FBXW12, ZAR1L, PTN, TMEM35B, TMEFF2, ZNF140, LRRTM4, DENND11, PMEL, GPHA2, ATP10D, PRKCH, ALOX5, PLIN5, ADAMTS9, KALRN, ZFAND2A
Column: pbio.3002162.s011.xlsx-markers_E3-E7-Unnamed_11
Caption: Transcriptional markers of morula and blastocyst lineages.(XLSX)  Click here for additional data file

Paper: PMC10281584 (part 1 of 2)
